Gene lists read by software from the paper's tables and supplementary files (Rummagene). Names were converted to human gene symbols, whatever the organism studied; row order is not kept.

Genes (6): LUM ITIH3 SERPINA1 SERPINA3 LRG1 MRS2
Column: pr400967x_si_005.xlsx-Sheet1-Unnamed_1
Caption: pr400967x_si_005.xlsx

Genes (5): THBS1 LRG1 MRS2 SERPINA3 SERPINA1
Column: pr400967x.pdf-9-CA_19_9; pr400967x.pdf-10-protein_name

Paper: PMC3993962
